Source: Rummagene, which extracts columns of genes from supplementary tables. Genes are given as human symbols even where the study used another organism, and not in the table's order.

Genes (1261): A2ML1, AARD, ABCA10, ABCA6, ABCA8, ABCA9, ABCB1, ABCB5, ABCC9, ABCD2, ABI3BP, ACACB, ACADL, ACAN, ACKR1, ACKR5, ACO1, ACSL1, ACSM5, ACTN2, ACVR1C, ADAM33, ADAM8, ADAMDEC1, ADAMTS1, ADAMTS14, ADAMTS19, ADAMTS5, ADCYAP1R1, ADH1B, ADH1C, ADHFE1, ADIPOQ, ADM2, ADRA1A, ADRB2, AGMO, AGR2, AGR3, AK5, AKAP12, AKAP19, AKAP6, AKR1C1, AKR1C2, AKR1C3, AKR7A3, ALAS2, ALDH1A1, ALDH1A2, ALDH1L1, ALDH2, ALPK3, ALX4, AMH, AMPD1, AMZ1, ANGPT1, ANGPT4, ANGPTL1, ANGPTL4, ANGPTL5, ANGPTL7, ANK2, ANKRD22, ANKRD29, ANKRD30B, ANKRD53, ANLN, ANXA1, AOC1, AOC2, AOC3, AOX1, APCDD1, APLP1, APOA1, APOB, APOBEC3B, APOLD1, AQP1, AQP7, ARHGAP11A, ARHGAP20, ARMC3, ARNT2, ART3, ARTN, ASCL2, ASF1B, ASPA, ASPM, ASPNAT, ASTN1, ATOH8, ATP1A2, ATP1A3, AUNIP, AURKA, AURKB, AVPR2, B3GALT1, B4GALNT2, BBOX1, BCAS1, BCAS4, BEX1, BGN, BHMT2, BIRC5, BMP2, BMP3, BMP8A, BMPER, BMPR1B, BMX, BPIFB1, BRIP1, BRSK2, BTNL9, BUB1, BUB1B, C10orf90, C19orf33, C1QTNF6, C1QTNF7, C1QTNF9, C1orf167, C2CD4B, C3orf80, C4BPA, C4orf50, C6, C6orf58, C8orf88, CA3, CA4, CA9, CABP1, CACHD1, CACNA1B, CACNA1H, CACNA2D1, CACNG1, CACNG4, CADM3, CADPS, CALB2, CALHM1, CALML5, CALY, CAMK2N2, CAMP, CAPN11, CAPN9, CAPS, CAPSL, CASP14, CASQ2, CAT, CATSPERQ, CAV1, CAV2, CBLN2, CBX2, CCDC141, CCDC178, CCDC3, CCDC69, CCDC78, CCDC85A, CCL11, CCL14, CCL16, CCL20, CCL21, CCL23, CCL28, CCNA2, CCNB1, CCNB2, CCNE1, CCNE2, CCNO, CCR8, CD177, CD19, CD1A, CD209, CD300LG, CD34, CD36, CD80, CDC20, CDC20B, CDC25A, CDC25C, CDC45, CDC6, CDCA2, CDCA3, CDCA5, CDCA8, CDH2, CDH20, CDH23, CDH7, CDK1, CDKN1C, CDKN2A, CDKN3, CDO1, CDSN, CDT1, CEACAM5, CEACAM6, CEBPA, CELF3, CELSR3, CEMIP, CENPA, CENPE, CENPF, CENPI, CENPM, CENPU, CEP55, CES1, CETP, CFAP45, CFAP99, CFB, CFD, CFL2, CHGA, CHGB, CHL1, CHRDL1, CHRNA6, CHRNA9, CHST6, CHST9, CIB3, CIDEA, CIDEC, CILP2, CIMAP1C, CKAP2L, CKMT2, CKS2, CLCA4, CLDN11, CLDN19, CLDN5, CLDN6, CLDN8, CLDN9, CLEC3B, CLEC4G, CLEC5A, CLGN, CLIC5, CLIC6, CLMP, CLPS, CLPSL1, CLPSL2, CLSPN, CLXN, CMA1, CNIH2, CNKSR2, CNN1, CNTFR, CNTNAP2, CNTNAP3, CNTNAP3B, COL10A1, COL11A1, COL17A1, COL1A1, COL22A1, COL25A1, COL2A1, COL6A6, COMP, CORO2B, COX6C, COX7A1, CPA6, CPB1, CPED1, CPM, CPNE7, CRABP2, CRB2, CREB3L1, CREB5, CRHBP, CRISP3, CRYAB, CRYBG3, CSRNP3, CST1, CST2, CST4, CST6, CTHRC1, CTNNA2, CTXN1, CWH43, CX3CL1, CXCL10, CXCL11, CXCL13, CXCL17, CXCL2, CXCL9, CXCR2, CXCR5, CYP21A2, CYP26B1, CYP2A6, CYP2A7, CYP3A4, CYSRT1, DACT2, DBX2, DCT, DDN, DDR2, DEFB132, DEGS2, DENND2A, DEPDC1, DEPDC1B, DES, DGAT2, DHRS2, DIAPH3, DIO1, DKK1, DLGAP2, DLGAP5, DLL3, DLX2, DLX4, DLX5, DLX6, DMBX1, DMD, DMGDH, DMRT2, DNAAF3, DNAJC12, DNASE1L2, DNASE1L3, DOCK11, DOK7, DPEP1, DPP6, DPT, DQX1, DRC7, DRP2, DSC1, DST, DTL, DTX1, DYDC2, E2F1, E2F2, E2F7, E2F8, EBF1, EBF2, EBF3, ECM2, EDN2, EDN3, EDNRB, EEF1A2, EGFL6, EGR1, EGR2, EGR3, EHD2, ELAVL2, ELFN2, EME1, EMX1, EN1, ENAM, ENPP2, ENTHD1, ENTPD8, ENTREP1, EPAS1, EPB42, EPHA8, EPHB1, EPN3, EPO, EPYC, ERCC6L, ERMN, ESCO2, ESM1, ESPL1, ESR2, EXO1, EZH2, F10, F12, F7, FABP4, FABP6, FAM107A, FAM110D, FAM111B, FAM135B, FAM13A, FAM13C, FAM149A, FAM162B, FAM180B, FAM228A, FAM47E-STBD1, FAM89A, FAT2, FAXDC2, FBN2, FBXL16, FBXO43, FCRL3, FCRLB, FERMT2, FFAR4, FGD3, FGF1, FGF2, FGFBP2, FGFR3, FHL1, FHL5, FIBCD1, FMO2, FN1, FOS, FOSB, FOXA3, FOXD1, FOXD3, FOXH1, FOXJ1, FOXM1, FOXP2, FOXP3, FREM1, FRMD1, FSD1, FSIP1, FXYD1, FZD4, G0S2, GABBR2, GABRD, GABRE, GABRQ, GAD1, GAL, GAL3ST2, GALNT15, GARIN1B, GBP5, GBX2, GDF10, GDF15, GDPD2, GFAP, GFRA2, GHR, GINS1, GINS2, GIPC2, GJA3, GJB2, GLDC, GLDN, GLP2R, GLYAT, GNAI1, GNAL, GNG11, GNG13, GNG2, GNG4, GOLGA8M, GP2, GPAM, GPBAR1, GPC3, GPD1, GPIHBP1, GPLD1, GPR146, GPR158, GPR17, GPR19, GPR26, GPR37L1, GPRASP1, GPRC5A, GPRIN1, GPX3, GRIA2, GRIA4, GRIN2B, GRIN2D, GRM4, GRM8, GSDMC, GSN, GSTM5, GTSE1, GYG2, HAGHL, HAPLN1, HAS1, HAS3, HBA2, HBB, HCAR2, HCAR3, HCN2, HES6, HHIPL2, HIF3A, HJURP, HLF, HMCN2, HMGB3, HMMR, HORMAD1, HOXA2, HOXA4, HOXA5, HOXA6, HOXA7, HOXB9, HOXC10, HOXC11, HOXC12, HOXC13, HPD, HPN, HPSE2, HS6ST3, HSD11B1, HSD17B13, HSD17B6, HSH2D, HSPA12A, HSPB2, HSPB6, HSPB7, HTR1D, HTR2A, HTR3A, HUS1B, IBSP, IFI6, IGF1, IGF2BP1, IGF2BP3, IGFALS, IGFBP6, IGFBPL1, IGFL2, IGSF10, IL12B, IL17B, IL17D, IL17REL, IL19, IL20, IL21R, IL33, IL4I1, IL6, ILDR2, INA, INHBA, INMT, INSM1, IQGAP3, IQSEC3, IRX6, ISG15, ISM1, ITGA7, ITIH2, ITIH5, ITM2A, ITPKA, ITPRIPL1, JAKMIP1, JAM2, JPH2, JPH3, KCNA1, KCNA2, KCNB1, KCNE1, KCNE4, KCNF1, KCNG1, KCNG3, KCNH1, KCNH2, KCNIP2, KCNJ10, KCNJ16, KCNJ3, KCNJ6, KCNK15, KCNK9, KCNMB1, KIAA0319, KIF11, KIF14, KIF15, KIF18A, KIF18B, KIF1A, KIF20A, KIF23, KIF25, KIF26B, KIF2C, KIF4A, KIFC1, KIFC2, KISS1, KISS1R, KIT, KL, KLB, KLF14, KLF15, KLF4, KLHDC7B, KLHL13, KLHL29, KLHL30, KLHL31, KLHL33, KLHL34, KLHL38, KLHL4, KLK4, KPNA2, KPNA7, KREMEN2, KRT81, KY, LAG3, LAMP5, LCN12, LCN6, LDB2, LEP, LEPR, LGALS12, LGALS9B, LGALS9C, LGI4, LHFPL5, LHX2, LIFR, LILRB5, LIMS2, LINGO1, LIPE, LIPM, LIX1, LKAAEAR1, LMNB1, LMOD1, LMX1A, LPL, LRFN2, LRG1, LRRC15, LRRC2, LRRC31, LRRC46, LRRC73, LRRIQ4, LRRN3, LRRN4CL, LRRTM2, LRTM2, LTB, LTBP4, LY6H, LYPD1, LYPD8, LYVE1, MAB21L1, MAD2L1, MAEL, MAFA, MALRD1, MAMDC2, MAOA, MAP1LC3C, MAPK10, MAPK15, MAPK8IP2, MASP1, MAST1, MATN2, MATN3, MCAM, MCIDAS, MCM10, MEDAG, MELK, MEOX1, MEOX2, METRN, MEX3A, MFAP2, MFAP4, MFAP5, MGARP, MGAT5B, MGLL, MICU3, MIEN1, MIOX, MISP, MKI67, MKRN3, MLXIPL, MMD, MME, MMP1, MMP10, MMP11, MMP12, MMP13, MMP27, MMP28, MMP3, MMP9, MMRN1, MND1, MNX1, MOCS1, MRAP, MRAS, MRGPRF, MS4A15, MS4A8, MSLN, MSMB, MT1H, MT1M, MTCL3, MTFR2, MTURN, MUC1, MUC13, MUC2, MUC5B, MYBL1, MYBL2, MYH1, MYH11, MYLK, MYLK2, MYO3B, MYOCD, MYOM1, MYOM2, MYOZ2, MYT1, MYZAP, NAALAD2, NAT1, NBPF4, NBPF6, NCAPG, NCAPH, NCCRP1, NDC80, NDRG2, NEIL3, NEK2, NELL2, NETO1, NEU4, NEURL1, NICOL1, NIPSNAP3B, NKAIN1, NKAPL, NKX3-2, NKX6-1, NLGN1, NMU, NMUR1, NNAT, NOTUM, NPHS1, NPR1, NPR3, NPW, NR3C2, NR4A3, NRG1, NRG2, NRN1, NT5DC4, NTF4, NTNG1, NTRK2, NTSR1, NUAK2, NUF2, NUSAP1, NXPH4, OASL, OGN, OIP5, OLR1, ONECUT2, OPRD1, OR2B6, ORC1, ORC6, ORM1, ORM2, OTX1, OVCH2, OXTR, P2RX6, P2RY12, P4HA3, PACSIN1, PADI3, PAFAH1B3, PAH, PAK3, PALMD, PAMR1, PAPPA2, PAQR4, PARD6B, PAX1, PAX2, PBK, PCDH10, PCDH9, PCK1, PCOLCE2, PCSK1, PCSK1N, PDE11A, PDE1C, PDE2A, PDE3B, PDK4, PDLIM3, PDZD2, PEAR1, PENK, PER1, PFKFB1, PFKFB3, PGLYRP2, PGM5, PHYHIP, PI16, PID1, PIERCE1, PIF1, PIGR, PIK3C2G, PITX1, PKDCC, PKHD1L1, PKMYT1, PLA2G4D, PLAC1, PLAC9, PLCXD3, PLEKHD1, PLIN1, PLIN4, PLK1, PLSCR4, PLXNA4, PNCK, POC1A, POLQ, POSTN, PPARG, PPM1E, PPP1R12B, PPP1R14A, PPP1R1A, PPP2R2C, PRAME, PRC1, PRELP, PREX2, PRG4, PRKAR2B, PROC, PROK1, PROX1, PROZ, PRR11, PRR15, PRR36, PRRG3, PRRT4, PSCA, PSORS1C2, PTGFR, PTGIS, PTH1R, PTN, PTPRN, PTTG1, PVALB, PYCR1, PYDC1, PYGM, PYY, RAB26, RAD51, RAD51AP1, RAD54L, RAET1L, RAMP1, RASSF9, RBMS3, RBP4, RBP7, RCOR2, RDH16, RDH5, RDM1, RECQL4, RELN, RERGL, RET, RGN, RGS6, RGS7, RGS7BP, RGS8, RHBDL1, RHBG, RHOXF1, RHPN1, RIIAD1, RIMS2, RIMS4, RIPPLY3, RMI2, RNASE10, RNASE7, RNF150, RNFT2, ROBO2, RRM2, RSPO3, RTBDN, RTKN2, RUFY4, RUMY1, RUMY2, RUMY3, RUMY4, RUNDC3A, RXRG, RYR3, S100A14, S100A7, S100A8, S100A9, S100B, S100P, S1PR1, SAA1, SAA2, SAA2-SAA4, SAA4, SACK1A, SACK1D, SALL4, SAMD11, SAMD5, SAPCD2, SBK1, SBSN, SCARA5, SCN11A, SCN2A, SCN2B, SCN3A, SCN3B, SCN4A, SCN4B, SCN5A, SCN9A, SCT, SCTR, SCUBE3, SCX, SDS, SEMA3D, SEMA3G, SERPINA12, SERPINA9, SERPINB7, SEZ6, SEZ6L, SFRP1, SFTPB, SGCG, SGK2, SH3D19, SHCBP1, SHE, SHISA3, SHISA8, SHISA9, SIK2, SIM2, SIX2, SIX3, SKA1, SKA3, SLC14A2, SLC15A1, SLC16A12, SLC16A3, SLC16A6, SLC16A7, SLC17A7, SLC19A3, SLC1A1, SLC22A3, SLC22A31, SLC24A2, SLC26A9, SLC27A6, SLC29A4, SLC2A4, SLC30A8, SLC35G2, SLC44A4, SLC6A4, SLC7A10, SLC7A11, SLC7A13, SLC7A3, SLC7A5, SLC8A2, SLCO1C1, SLCO5A1, SLIT3, SLITRK6, SMC1B, SMIM22, SMKR1, SMYD1, SNTG2, SOD3, SORBS1, SOX11, SOX17, SOX2, SPACA4, SPAG5, SPAG6, SPC24, SPC25, SPEF1, SPIB, SPMIP5, SPMIP8, SPOCD1, SPP1, SPRY2, SPTBN1, SPTSSB, SPX, SQLE, SRD5A2, SRMS, SRPK3, SRPX, SSTR1, SSTR2, STAB2, STARD10, STARD9, STIL, STMND1, STX11, STXBP5L, SUSD3, SVEP1, SYN1, SYN2, SYNDIG1, SYNE3, SYNGR3, SYNGR4, SYNM, SYNPO, SYNPO2, SYT1, SYT13, SYT5, SYT9, TACC3, TACR1, TAS1R3, TBX15, TCEAL5, TCEAL7, TCL1A, TDO2, TDRD10, TERT, TEX19, TF, TFF1, TFF3, TFR2, TGFBR2, TGFBR3, TGFBR3L, TGM3, TH, THRSP, THSD7B, TICRR, TIGD3, TIGIT, TIMP4, TINCR, TK1, TLCD1, TLN2, TLX2, TMC2, TMEM100, TMEM132A, TMEM132C, TMEM145, TMEM151A, TMEM171, TMEM178A, TMEM190, TMEM220, TMEM255A, TMEM37, TMEM88, TMEM92, TMOD1, TMPRSS4, TMPRSS6, TMTC1, TNFRSF18, TNFRSF9, TNIP3, TNMD, TNNI3, TNNT1, TNNT3, TNR, TNS1, TNXB, TONSL, TOP2A, TP53AIP1, TP63, TPSG1, TPX2, TRDN, TREH, TRH, TRHDE, TRIM59, TRIM72, TRIP13, TROAP, TRPA1, TRPM3, TSHZ2, TSLP, TSPAN1, TSPAN7, TTK, TUBA3D, TUBA3E, TUBA4B, TUBB3, TWIST2, TXNIP, TYMS, TYRO3, TYRP1, UBE2C, UBE2S, UBE2T, UHRF1, ULBP1, UMODL1, UNC13A, UNC13C, UNC5A, UPK1A, USP44, UTS2, UTS2B, VGF, VIL1, VIP, VIT, VSTM2L, VWF, WASF3, WDR38, WDR62, WDR86, WIF1, WT1, XIRP1, XKR7, XPNPEP2, ZAN, ZBED2, ZBTB16, ZFP36, ZIC1, ZIC2, ZMAT4, ZMYND10, ZNF695, ZPLD1, ZWINT
Column: mmc1.xlsx-diffSig_BRCA_FC2_padj0_05-Unnamed_0

Genes (290): A2ML1, ABCA13, ACE2, ACMSD, ACTG2, ADCY1, AFF3, AGR3, AGTR1, AKR1B15, ALK, ANKRD1, ANKRD30B, AQP5, ART3, ASIC2, ATP6V1C2, ATRNL1, B3GNT3, B3GNT5, B3GNT7, B4GALNT2, BARX1, BBOX1, BCL11A, BEX1, BLACAT1, BMPR1B, BPI, C10orf90, C1QL4, C4BPA, C6orf15, CA9, CALB2, CAPN6, CBLN2, CD177, CDC20B, CDH7, CDHR4, CHAD, CHGA, CHGB, CHI3L1, CHODL, CHRM1, CHRM3, CHRNA9, CHST4, CITED1, CLDN10, CLDN6, CLEC2L, CLSTN2, CNGA1, COL11A2, COL9A1, COL9A3, CPA4, CPA6, CPB1, CRABP1, CRHR1, CRLF1, CRYAB, CXCL1, CXCL5, CYP27C1, CYP2A6, CYP2A7, CYP4A11, CYP4F8, DACH1, DCDC1, DEFB1, DKK1, DLX2, DLX6, DNAJC12, DNER, DSG1, DSG3, DUSP9, ELF5, ELOVL2, EMILIN3, EN1, ENPP3, EPHB1, ESR1, FABP7, FAM131C, FAM3D, FBN3, FCRLB, FDCSP, FGF10, FSIP1, FZD9, GABBR2, GABRP, GDF5, GFRA1, GFRA3, GLRA3, GLYATL2, GPM6A, GRIA1, GRIA2, GSTA1, HORMAD1, HRCT1, HTR3A, HUS1B, IGDCC3, IGF2BP2, IGF2BP3, IL20, IL22RA2, INA, INSM1, KBTBD12, KCNB2, KCNC1, KCNE4, KCNG1, KCNJ3, KCNQ4, KCNS1, KLHL34, KLK5, KLK6, KLK7, KLK8, KRT16, KRT81, KRT83, KRT86, LBP, LCN2, LCT, LEFTY2, LEMD1, LGR5, LOXL4, LPO, LRP1B, LY6D, MAG, MALRD1, MARCO, MATN4, MIA, MKX, MS4A8, MSLN, MSMB, MUC16, MUC2, MYT1, NCCRP1, NCMAP, NELL2, NIPAL4, NKAIN1, NLRP7, NOL4, NOVA1, NPY1R, NRIP3, NRTN, NXNL2, OCA2, OLAH, ORM1, ORM2, OXGR1, PADI2, PADI3, PCDH10, PCSK1, PDZK1, PEX5L, PGBD5, PGR, PHF21B, PHGR1, PI3, POLR2F, POTEI, POU3F2, POU5F1, PPP1R14C, PPP1R1B, PRMT8, PROM1, PRR18, PRSS3, PSAT1, PSORS1C2, PTCHD1, PTPRT, PTX3, PVALB, PYY, QRFPR, RAET1L, RASD2, RASGEF1C, RBM24, RGS22, RIMS4, RNF222, ROBO2, ROPN1B, RUNDC3A, S100A2, S100A8, S100B, SBSN, SCRG1, SCUBE2, SERPINA11, SERPINA6, SERPINB7, SEZ6, SEZ6L, SFRP1, SHC4, SIM1, SIX3, SLC12A1, SLC15A1, SLC16A6, SLC26A7, SLC26A9, SLC27A2, SLC28A1, SLC2A12, SLC30A8, SLC39A6, SLC4A10, SLC6A14, SLC6A15, SLC6A17, SLC6A4, SLIT1, SLITRK6, SLPI, SORCS1, SOSTDC1, SOX11, SOX6, SOX8, SPAG6, SPIB, SRSF12, STAC, STC2, STK32B, SYNPO2L, SYT1, SYT9, TAT, TFF1, TMC3, TMEM26, TMEM74, TMPRSS6, TPH1, TPRG1, TPSG1, TRH, TRPA1, TRPM8, TTYH1, TUBA3D, TUBA3E, UCP1, UGT8, ULBP3, VGLL1, VSTM5, WIF1, WNT6, XKR7, ZBTB8B, ZIC1, ZIC4
Column: mmc1.xlsx-CRGexp-ID

Genes (9): B4GALNT2, CDC20B, NCCRP1, PADI3, PCDH10, S100B, SFRP1, SPIB, TFF1
Column: mmc3.xlsx-lasso_gene-SEZ6; mmc4.xlsx-11lasso_gene-SEZ6

Genes (7): B4GALNT2, CDC20B, NCCRP1, S100B, SEZ6, SPIB, TFF1
Column: mmc3.xlsx-multiCox_Result-id

Genes (13): B4GALNT2, CDC20B, NCCRP1, PADI3, PCDH10, S100B, SEZ6, SFRP1, SPIB, TFF1, TUBA3D, TUBA3E, XKR7
Column: mmc4.xlsx-06PH-id

Genes (37): CPSF2, CSTF2T, DDX3X, DDX54, EIF3A, EIF3B, EIF3D, EIF3G, ELAVL1, ELAVL3, FUS, HDLBP, HNRNPC, IGF2BP1, IGF2BP2, IGF2BP3, LIN28A, MBNL2, METTL1, MOV10, MSI2, PARP1, PTBP1, PUM1, RBM4, RBMX, RBPMS, SCAF4, SCAF8, SOX2, SRSF3, SRSF9, TAF15, U2AF1, YTHDC1, YTHDF1, YTHDF2
Column: mmc5.xlsx-RBP-RBP

Genes (104): ADGRE5, ADM, ANGPT2, ANGPTL4, ANXA1, APP, C3, CCL14, CCL2, CCL3, CCL3L3, CCL5, CD34, CD46, CD69, CD99, CDH1, CDH5, CLEC2B, CLEC2D, COL1A1, COL1A2, COL4A1, COL4A2, COL6A1, COL6A2, COL6A3, CXCL10, CXCL12, CXCL2, CXCL3, CXCL8, CXCL9, DLL4, DSC2, EDN1, EFNA1, EFNA4, EFNB2, ESAM, F11R, FGF7, FN1, GAS6, GZMA, HLA-A, HLA-B, HLA-C, HLA-DMA, HLA-DMB, HLA-DOA, HLA-DPA1, HLA-DPB1, HLA-DQA1, HLA-DQA2, HLA-DQB1, HLA-DRA, HLA-DRB1, HLA-DRB5, HLA-E, HLA-F, ICAM1, ICAM2, IGF2, IL34, IL6, ITGB2, JAG1, JAG2, JAM2, LAMA4, LAMA5, LAMB1, LAMB2, LAMC1, LAMC2, LGALS9, LIF, MDK, MIF, MPZL1, NAMPT, OCLN, OSM, PECAM1, PGF, PROS1, PTN, PTPRC, PTPRM, SELE, SELL, SELPLG, SEMA3C, SEMA4A, SPP1, THBS1, THBS2, THY1, TNF, TNFSF13, TNFSF13B, TNXB, VEGFA
Column: mmc8.xlsx-01cellchat_case_net_siging-ligand

Genes (69): ACKR1, AXL, C3AR1, CALCRL, CCR1, CD34, CD36, CD4, CD44, CD47, CD55, CD74, CD8A, CD99, CDH1, CDH11, CDH5, CSF1R, CXCR4, DSG2, EDNRA, EPHA2, EPHA4, EPHB4, ESAM, F11R, F2R, FGFR1, FLT1, FPR1, GLG1, HAVCR2, ICAM1, ICAM2, INSR, JAG1, JAM2, KDR, KLRB1, LILRB1, LRP1, MERTK, MPZL1, MRC1, NOTCH1, NOTCH2, NOTCH3, NOTCH4, NUCLEOLIN, OCLN, PECAM1, PILRA, PLXNB2, PLXND1, PODXL, PTPRC, PTPRM, SDC1, SDC2, SDC3, SDC4, SELE, SELL, SELP, TEK, TNFRSF13C, TNFRSF17, TNFRSF1A, TNFRSF1B
Column: mmc8.xlsx-01cellchat_case_net_siging-receptor

Genes (38): ADGRE5, APP, CALCR, CD34, CD46, CD99, CDH1, CDH5, CHDH, CRYGC, ESAM, F11R, FN1, IGF1, IL6, ITGB2, LIFR, MIF, MPZ, NAMPT, OCLN, OSM, PECAM1, PROS1, PTN, PTPRC, PTPRM, RNASE2, SELE, SELL, SELPLG, SEMA3F, SPP1, THBS1, THY1, TNF, TNFSF13B, VEGFA
Column: mmc8.xlsx-01cellchat_case_net_siging-pathway_name

Paper: PMC12514356
